Paper: PMC3705092
Gene lists read by software from the paper's tables and supplementary files (Rummagene). Names were converted to human gene symbols, whatever the organism studied; row order is not kept.

Column: 11357_2012_9417_MOESM1_ESM.doc-0-Official_gene_name
Caption: the discovery cohort as well as the eight replication cohorts are shown in Table **1**  (DOC 398 kb)
Genes (31): HSPA1B, HSPA4, HSF2, HSPA4L, HSPA2, HSPB6, HSPH1, HSPA6, HSPA14, HYOU1, IFT25, HSPA12B, HSPB9, HSPA12A, HSPA13, HSPB7, HSF5, HSPB2, HSPB1, HSPB3, HSPA1L, HSPA8, HSPB8, HSPA5, CRYAA, HSPA1A, CRYAB, HSF4, HSPA9, HSF1, ODF1

Column: 11357_2012_9417_MOESM1_ESM.doc-0-HSP_nomenclature
Caption: the discovery cohort as well as the eight replication cohorts are shown in Table **1**  (DOC 398 kb)
Genes (30): HSF5, HSPB6, HSPA14, ODF1, HSPB1, HSF2, HSPA1L, HSPA9, HSPA13, HSPB3, HSPA8, HSPA12B, CRYAA, HSPA4L, HSPB8, HSF1, HSF4, HSPA6, HSPA4, HSPA2, HSPA1B, HSPA12A, IFT25, HSPB9, HSPB7, CRYAB, HSPH1, HSPB2, HSPA5, HSPA1A

Column: 11357_2012_9417_MOESM1_ESM.doc-0-ROI
Caption: the discovery cohort as well as the eight replication cohorts are shown in Table **1**  (DOC 398 kb)
Genes (25): HSF2, HSF4, HSPA13, HSPB7, HSPA4, IFT25, HSPB9, HSPA14, HSPA12A, HSPB8, HSPA8, CRYAA, HSPB6, HSF5, HSPA6, HSPA2, HSPH1, HSPB3, HSPA9, HSPA5, HSPA4L, HSPB1, HSPA12B, HSF1, ODF1
